Paper: PMC3681554
Gene lists read by software from the paper's tables and supplementary files (Rummagene). Names were converted to human gene symbols, whatever the organism studied; row order is not kept.

Column: 1471-2164-14-382.nxml--Potential_causative_gene_s
Caption: few regions yielded genes likely to be selection candidates based upon identifiable phenotypes (Table **6**)  Potential causal genes underlying selective sweep regions and their associated function or phenotypespotted1NBEALOC10013911POLL2DGKZREREAGRNMC1RHTR3ELEKR1 CCNL1TSPAN2MSRB3MAD2L1RGS12NRXN1SAMHD1PLAG1PIK3CDVpreBIgCgammaAHNAK2TRANK1TLR9HSA163OR5D18CBX1ADKANKRD26P3
Genes (20): ADK, AGRN, AHNAK2, CBX1, DGKZ, HTR3E, MAD2L1, MC1R, MSRB3, NBEA, NRXN1, OR5D18, PIK3CD, PLAG1, RERE, RGS12, SAMHD1, TLR9, TRANK1, TSPAN2
